Paper: PMC12064758
Source: Rummagene, which extracts columns of genes from supplementary tables. Genes are given as human symbols even where the study used another organism, and not in the table's order.

Column: 41467_2025_59235_MOESM6_ESM.xlsx-Sheet1-NearestGene
Genes (163): SV2C, APOL1, GATA1, RNF8, ALDH3B1, SKA1, RUNX1T1, NATD1, SAXO5, ALPL, EIF5, GMPS, NHSL3, BLVRA, KCNQ4, ABI2, EPAS1, ZNF474, TMEM114, VWA5A, CORO2B, ACAD10, MOV10L1, MIDEAS, ASCC2, HDGF, CAPZA2, PRMT3, PPARA, STAM, DLGAP1, EFNB1, GATA5, SPTB, ADAMTS7, PCSK5, FYN, GALNT5, SLC37A3, PTPN7, CXXC5, WWOX, HSD17B12, MTHFD1, CYSLTR2, ANK1, OR10V1, GDPD5, ACP1, RGS10, ABCA4, LY86, OSBP2, GSN, IRF2, MED13, ADCY7, GCNT2, KDM4B, AMPD3, UBE2J2, ADIPOR1, C20orf203, PRUNE2, ATP11B, REPS2, HPSE2, CDH1, MOCOS, BCL11A, CIMIP4, DNAJC6, GYPC, LY9, SAMD4A, FAF1, RBM19, CLEC16A, BMERB1, UCP2, RIMKLB, TFR2, ITPKB, LRRN2, AGAP1, ART4, TEKT5, CNTN5, GOLIM4, TSPAN17, RBX1, SLC7A8, TP53BP2, CAST, SPTA1, ADD2, ARK2N, CDKN2AIP, IDH2, GALNT2, SELENBP1, PASD1, UBR3, ZNF273, NR3C2, KEL, COX7C, FPR3, DGAT1, CTBP2, NEK7, MLXIP, MAP4K4, DLC1, NIPAL2, SLIT3, LHPP, CLMB, RAB6B, SPIDR, TMEM86B, ANKRD18B, TENT5C, STOML1, WWC3, CDK11B, RAB10, MTCL2, UNC93A, SERP2, ZDHHC14, DPF3, OLIG1, TRIM6, TMC5, PITPNA, TFRC, PISD, PPP1R3B, GPR107, IQSEC1, A2ML1, TFIP11, GRB10, RPTOR, HLX, MIS18A, ST7, FMNL3, KLF1, MGAT1, HEMGN, MICAL3, SYNGR1, IPMK, CMPK2, NFE2, GATB, ABCC4, RIMS3, KIF3B, HKDC1, UBE2F

Column: 41467_2025_59235_MOESM7_ESM.xlsx-Sheet_1-NearestGene; 41467_2025_59235_MOESM11_ESM.xlsx-fig3a_data-Nearest_TSS
Genes (31): PPARA, HSD17B12, CAPZA2, GATA1, SPTB, ANK1, CORO2B, VWA5A, TRIM6, ADD2, SELENBP1, ADCY7, PCSK5, KDM4B, ST7, HEMGN, SKA1, SYNGR1, EPAS1, GYPC, CDKN2AIP, MLXIP, SPTA1, GOLIM4, DGAT1, TP53BP2, TFR2, UBE2J2, BCL11A, EIF5, CNTN5

Column: 41467_2025_59235_MOESM11_ESM.xlsx-fig3d_data-Nearest_TSS
Genes (32): TRIM6, ADD2, HSD17B12, KDM4B, EIF5, PCSK5, SKA1, CDKN2AIP, ELANE, GOLIM4, BCL11A, GYPC, ST7, CNTN5, ANK1, ADCY7, VWA5A, SELENBP1, PPARA, CORO2B, SYNGR1, SPTB, TP53BP2, GATA1, EPAS1, DGAT1, HEMGN, UBE2J2, TFR2, CAPZA2, MLXIP, SPTA1
